Paper: PMC7926503
Source: Rummagene, which extracts columns of genes from supplementary tables. Genes are given as human symbols even where the study used another organism, and not in the table's order.

Column: cancers-13-00906.nxml--Gene_Symbol
Caption: tumors can be assigned to 17 key genes that strongly define this tumor subtype (**Table 2**)  Claudin low tumor marker genesCLDN3CLDN4CLDN7CDH1OCLNVIMSNAI1SNAI2TWIST1TWIST2ZEB1ZEB2CD44CD24EPCAM(alias TACSTD1)MUC1ALDH1A1
Genes (17): ALDH1A1, CD24, CD44, CDH1, CLDN3, CLDN4, CLDN7, EPCAM, MUC1, OCLN, SNAI1, SNAI2, TWIST1, TWIST2, VIM, ZEB1, ZEB2
